Source: Rummagene, which extracts columns of genes from supplementary tables. Genes are given as human symbols even where the study used another organism, and not in the table's order.

Genes (6): NECTIN1, COL8A2, LEF1, RAF1, NTN1, RALA
Column: pone.0177657.s002.docx-0-Genes
Caption: USA; the names of the genes and their primers are listed in S1 and **S2**  Sequences of target primers used for qRT-PCR assays.(DOCX)  Click here for additional data file

Paper: PMC5439704
